Paper: PMC7957249
Source: Rummagene, which extracts columns of genes from supplementary tables. Genes are given as human symbols even where the study used another organism, and not in the table's order.

Column: cjh-42-01-005.nxml--基因
Caption: 3．CPSS-mol：根据染色体核型异常及是否有ASXL1、NRAS、RUNX1和SETBP1突变的赋分（**表7**  慢性粒-单核细胞白血病遗传学预后参数积分0CPSS细胞遗传学预后分组aASXL1NRASRUNX1SETBP1
Genes (19): ASXL1 CBL DNMT3A EZH2 FLT3 IDH1 IDH2 KRAS NRAS PHF6 PTPN11 RUNX1 SETBP1 SF3B1 SRSF2 TET2 TP53 U2AF1 ZRSR2
